Source: Rummagene, which extracts columns of genes from supplementary tables. Genes are given as human symbols even where the study used another organism, and not in the table's order.

Genes (28): ADGRG5, C2CD4A, CCDC62, CIMIP2B, CLMP, CMTR2, CPT1A, DNAAF5, GOLIM4, HSD17B4, MAN1C1, MGA, MTSS1, NICN1, PKLR, PRKCA, RNF145, RPL37, RTEL1, SORL1, SYNJ2, TIMM50, TNNT1, TRERF1, UBASH3B, UFM1, WNT5A, ZNF224
Column: v1.xml-Table_2-Unnamed_3

Paper: PMC5330786
